Paper: PMC7004969
Source: Rummagene, which extracts columns of genes from supplementary tables. Genes are given as human symbols even where the study used another organism, and not in the table's order.

Column: fimmu-11-00058.nxml--Cytokine
Caption: these local cells, the stem and progenitor cells commit to different lines of evolution (**Table 1**)  Important factors for hematopoiesis/immunopoiesisM-CSFG-CSFGM-CSFIL-2IL-3IL-4IL-5IL-6IL-7IL-11LIFSCFFLT3TPO
Genes (11): FLT3, IL11, IL2, IL3, IL4, IL5, IL6, IL7, KITLG, LIF, TPO
